Paper: PMC12702398
Source: Rummagene, which extracts columns of genes from supplementary tables. Genes are given as human symbols even where the study used another organism, and not in the table's order.

Column: main.nxml-Table_1-Category
Genes (10): MAN1C1, XYLT1, MAN2A1, B3GNT5, ALG6, GALNT11, ALG13, ST8SIA1, MGAT1, B4GALT6
